Paper: PMC2944025
Gene lists read by software from the paper's tables and supplementary files (Rummagene). Names were converted to human gene symbols, whatever the organism studied; row order is not kept.

Column: 251_2010_Article_465.nxml--Gene_candidate
Caption: loci that all make a small contribution to the risk to develop CD (Box **1**)  Loci associated with CD developmentHLAIL12ACCR1, CCR2, CCR3 and CCR5LPPTNFAIP3SH2B3IL18R1 and IL18RAPTAGAPRELCTLA4Stimulating effect on the T cell responseRGS1IL2Regulates the function of T and NK cells
Genes (9): REL, TAGAP, CTLA4, TNFAIP3, IL12A, RGS1, SH2B3, IL2, LPP
